Paper: PMC5489664
Gene lists read by software from the paper's tables and supplementary files (Rummagene). Names were converted to human gene symbols, whatever the organism studied; row order is not kept.

Column: DataSheet1.DOCX-0-Gene; DataSheet1.DOCX-1-Gene
Caption: synthesized by Sangon Biotech (Shanghai, China). The primer sequences are listed in Appendix Table **1**  Click here for additional data file
Genes (15): ATP6V0A1 CALM1 EFNB1 GNAO1 GTPBP1 KDELR2 POLR2C SIAH2 SORT1 TRPC1 TRPC3 TRPC4 TRPC5 TRPC6 TRPC7

Column: DataSheet1.DOCX-2-up-regulated
Caption: synthesized by Sangon Biotech (Shanghai, China). The primer sequences are listed in Appendix Table **1**  Click here for additional data file
Genes (180): ABTB3 ADAMTS6 AMOT ANGEL1 ANGPT1 ANXA5 AP2B1 ARB2A ARF5 ARMCX4 ATF6B ATP1A3 ATP5MC2 ATP6V0A1 BANF1 BCAP31 BRD3 BRD7 BSN BTAF1 BUD31 C21orf91 CA10 CALD1 CALM2 CARM1 CCT6A CERS2 CHRNB4 CKB COL5A2 COQ9 CORO2A COX6A1 CPSF1 CSTF2T CTNNBL1 CTTN DAGLB DCTN3 DDX56 DIRAS1 DLD DNM2 DRC5 DYM EGLN1 EML4 ENO1 EPHA4 FAM8A1 FBXW10B FGF12 FOXK1 FRMD4A FSCN3 GATA2 GATC GBF1 GNAO1 GRIK1 GSTP1 GUCY1B1 HIPK2 HNRNPH2 HP1BP3 HSPA5 ID2 IFT80 IGFBP4 INTS1 IRGQ ITGA6 ITGB1BP2 ITM2B JADE3 KDELR2 KIF18B KTN1 LDB2 LINGO1 LRRFIP2 MAP2K1 MAPRE2 MCOLN1 MED19 MMP24 MNT MTFR1L NECTIN1 NFKBIA NOP56 NRXN3 NSG2 NTM NUP37 NUS1 OPCML OSTM1 PAFAH1B2 PAQR8 PCK2 PEPD PFKFB2 PHETA1 PHF6 PHOX2A PISD PLEKHO1 PNPLA6 POLD1 POLR2C POM121 POU5F2 PPP2R5D PRKD3 PTPRK R3HDM2 RAB14 RAB39A RAC1 REPIN1 REV3L RHOB RIC1 RIMOC1 RIMS1 RPL36A RPL36A-HNRNPH2 RPL38 RPL9 RPSA RRP7A RUVBL1 SAP130 SEC61A1 SELENON SENP2 SHD SHISA9 SIAH2 SIX2 SIX4 SLC35H1 SLC39A3 SLC39A6 SLC6A9 SLITRK2 SMC3 SORT1 SPIB SPTAN1 SRP54 SRRT STAC3 STAU1 STC1 STMN2 STOX2 STPG4 STRN4 STX17 TAFA5 TAX1BP1 TBKBP1 TKT TMCO1 TMEM94 TNXB TRIM16 TRIM59 USP25 WBP2 WIZ XRCC1 YAF2 ZFTA ZNF217 ZNF703 ZNF775
